Gene lists read by software from the paper's tables and supplementary files (Rummagene). Names were converted to human gene symbols, whatever the organism studied; row order is not kept.

Genes (26): ADH1B, AKAP13, ANXA6, CCL19, CD27, CLIC2, COL14A1, DAG1, FHL1, HFE, ICA1, IRF3, IVD, MSX2, OGT, RB1, SLC39A8, SPDL1, SPIN1, STAT6, TAF4, UBA6, VASH1, XPO1, ZC2HC1A, ZNF638
Column: cin-suppl.5-2014-013.nxml--GENE_NAME
Caption: modulators, but they are in the modules of other driver genes such as CTSB. **Table 6**  mRNA prognostic biomarkers identified in our previous studies7,38,39 ranked as top driver genes in good prognosis SQCC patientsC6orf134CCL19PRMT5RB1STAT4VASH1No ModulatorADH1BC14orf50

Genes (8): ADH1B, ATAT1, CCL19, PPP1R36, PRMT5, RB1, STAT4, VASH1
Column: cin-suppl.5-2014-013.nxml--MODULATED_BY

Genes (34): APPL1, ARHGEF26, C3orf22, C3orf52, C3orf62, CCDC174, CCDC191, CEP15, CEP19, CFAP91, CMTM6, CRYBG3, EFCAB12, ERICH6, FAM131A, FAM162A, FAM194C, FANCD2OS, GHRL, GLYCTK, ITIH3, MISO1, MRPS22, RMP64, SELENOT, SPTSSB, SST, TAMM41, TASOR, TCAIM, TEX55, UBA5, ULK4, XXYLT1
Column: CIN-Suppl.5-2014-013-s001.docx-0-Gene_Name
Caption: of the NSCLC tumor samples compared with normal tissues were selected for further analysis. **Supplementary Tables S1–S3**  Supplementary Tables 1–5. Tables S1–S3 list the genes with CNV in three corresponding datasets: SQCC and AC in the dataset (GSE31800), and SQCC in the TCGA dataset. Table S4 shows the complete list of candidate driver genes considered for constructing regulatory networks. Table S5 shows the top-ranked genes (modulators) after running the final network learning step

Genes (29): ATAT1, AZIN1, BPNT2, CENPW, CHRNA6, CPNE3, CPQ, CTSB, ENTPD4, FDFT1, HIBADH, IFRD1, IKBKB, LOXL2, LYN, NEUROG1, NKAPL, NKX2-5, OXR1, PMPCB, PPP2R2A, PTK2, RIPK2, RRP36, SULF1, TRIB1, TUSC3, VPS37A, ZBTB10
Column: CIN-Suppl.5-2014-013-s001.docx-1-Gene_Name

Genes (7): ABCB9, DDIT3, NCOA6, PRPF6, RAB22A, SPRYD4, STX16
Column: CIN-Suppl.5-2014-013-s001.docx-2-Gene_Name

Genes (44): ABCB9, ACP5, ADGRD2, ANKH, ATAT1, ATF5, ATP13A1, AZIN1, BOD1, BPNT2, CA11, CAPNS1, CCNG1, CENPW, CMTM6, CPNE3, CTSB, DDIT3, ENTPD4, FCN2, HIBADH, IFRD1, IKBKB, LYN, NEUROG1, NIPBL, NKAPL, NKX2-5, NR1H2, OR1B1, OR1J1, OR1L4, OR2S2, PMPCB, PPP6R1, PRSS3, RIPK2, RRP36, SLC35A4, SPRYD4, TRIB1, TUSC3, UBA5, ULK4
Column: CIN-Suppl.5-2014-013-s001.docx-3-Gene_Name

Genes (17): CPT1C, DYRK1B, IRF2BP1, KLK11, KLK8, MAP4K1, NCOA6, PAK4, PCSK4, PLPP2, PRKACA, PRKD2, PRPF6, RAB22A, SCN1B, STX16, THOP1
Column: CIN-Suppl.5-2014-013-s001.docx-4-Gene_Name

Genes (44): ADIPOQ, ARL6IP5, ARPC4, ARPP21, ATR, CDV3, CFAP91, CHST2, CLDN16, CMTM7, COL7A1, DAG1, DHX36, DZIP1L, FAM162A, GADL1, GP5, IFT122, KLF15, LARS2, LIMD1, LXN, LZTFL1, MAP3K13, NIT2, NRROS, QRICH1, RAB43, RBP1, RPUSD3, RSRC1, SIDT1, SLC22A14, SLC9A9, THPO, THRB, TM4SF1, TMF1, TREX1, VGLL3, VHL, WDR53, ZBTB20, ZNF35
Column: CIN-Suppl.5-2014-013-s001.docx-5-Gene_Name

Genes (44): ACY1, C3orf52, CACNA1D, CNR1, CNTN3, CNTN6, DALRD3, DAZ1, DAZL, DCAF1, DDX3Y, FBXL2, GK5, GNAT1, GOLGA4, GOLGB1, GPR62, GSK3B, GTPBP8, IGSF10, IRAK2, ISY1, KCNH8, MRPS18A, NEK11, NLGN4Y, NR1D2, NR2E1, PCDH11Y, PIK3CA, RAD18, SACM1L, SEC61A1, SELENOK, SELENOT, SEMA5B, SENP7, SERPINI1, SLC6A1, SPATA16, TAMM41, TRIM40, ZBTB47, ZMYND10
Column: CIN-Suppl.5-2014-013-s001.docx-6-Gene_Name

Genes (5): BPY2C, DAZ4, HSFY1, RPS4Y2, TMSB4Y
Column: CIN-Suppl.5-2014-013-s001.docx-7-Gene_Name

Genes (35): ATG14, BRMS1L, CCNB1IP1, CD1D, CHURC1, CIDEB, CLBA1, CSDC2, DAB1, FAM177A1, FLVCR1, FOXN3, INF2, LGR6, MRPS14, MUSTN1, NEK9, P2RX6, PPP1R36, PRMT5, PTGER2, PTPRU, PUSL1, RFX5, RIPK3, SEMA3F, SERPINA3, SH3BP1, TADA3, TCF20, TDP1, TRMT61A, UPB1, ZC3H14, ZFP36L1
Column: CIN-Suppl.5-2014-013-s001.docx-8-Candidate_driver

Genes (34): ABCB9, ATAT1, ATP8B2, AZIN1, BPNT2, CCDC117, CENPW, CMTM6, CPNE3, CSNK1E, CTSB, DDIT3, ENTPD4, HIBADH, IFRD1, IKBKB, LYN, NCOA6, NEUROG1, NKAPL, NKX2-5, NPPB, PMPCB, PNPLA3, PRPF6, RAB22A, RIPK2, RRP36, SPRYD4, STX16, TRIB1, TUSC3, UBA5, ULK4
Column: CIN-Suppl.5-2014-013-s001.docx-8-Candidate_driver_1

Genes (34): ADH1B, ANXA6, APOA2, C3orf52, CCL19, CKAP2, CLIC2, FHL1, HFE, HMBOX1, HNF4A, IRF3, IVD, MSX2, OGT, P3H4, PRMT1, PRR15L, PRR4, RB1, SAMD4B, SELENOT, SLC35F2, SLC39A8, SPDL1, STAT4, STK24, TAMM41, TFPI, THBS1, TNFSF9, UBA6, VASH1, VIPR2
Column: CIN-Suppl.5-2014-013-s001.docx-8-Candidate_driver_2

Genes (19): ADH1B, APOA2, BPNT2, CCL19, CLBA1, CSNK1E, CTSB, IFRD1, IRF3, NEUROG1, PRR15L, PTGER2, PTPRU, SAMD4B, SELENOT, THBS1, TNFSF9, UBA5, VASH1
Column: CIN-Suppl.5-2014-013-s001.docx-9-Top_ranked_Drivers_for_Poor_Prognosis_of_SQCC_dataset

Genes (17): ADH1B, ATAT1, CCL19, CLIC2, FHL1, IRF3, MUSTN1, NEUROG1, PPP1R36, PRMT5, PRR4, PTGER2, RB1, SLC39A8, STAT4, VASH1, VIPR2
Column: CIN-Suppl.5-2014-013-s001.docx-9-Top_ranked_Drivers_for_Good_Prognosis_of_SQCC_dataset

Paper: PMC4218678
